Paper: PMC7109696
Source: Rummagene, which extracts columns of genes from supplementary tables. Genes are given as human symbols even where the study used another organism, and not in the table's order.

Column: bty351_supplementary_tables.xlsx-ST5_TFBS_Found-Name
Genes (336): LMX1A, OTX2, NFATC2, E2F8, DUXA, EGR1, HSF1, MLXIPL, ELF3, ERG, ZBTB18, TCF7L1, ETV6, ELF5, TFDP1, GLIS3, EGR3, IRF3, TFAP4, VENTX, FOXI1, POU1F1, LEF1, TBX20, NR2F1, SPIC, RHOXF1, NOTO, RFX4, KLF14, ELF4, FOXD1, TBX4, EOMES, ZNF740, ZBTB7A, POU6F1, NR4A2, PAX5, YY2, ZIC3, ATF7, OLIG3, POU2F1, BARHL2, ELK1, POU2F2, MYBL2, TCF3, NRF1, TCF4, TFAP2C, HOXD13, HOXC10, TBR1, CTCFL, SOX21, SCRT2, JUN, PRRX1, RORB, OTX1, IRF7, BARX1, ASCL1, PKNOX2, RELB, EGR4, RREB1, TBX2, HOXD11, HOXD12, USF2, TBX5, ELK3, SHOX, FIGLA, SMAD3, HNF4G, BSX, LBX2, NR4A1, GATA6, CLOCK, CUX1, MSX2, ZNF354C, MNX1, PKNOX1, TEAD3, POU5F1B, POU4F3, OLIG1, HOXC11, POU5F1, GBX1, NKX2-8, GRHL1, ETS1, FOXA1, ESR2, INSM1, RAX, RORA, ETV5, MGA, MEIS3, SOX9, NFIA, FOXK1, SPDEF, TBX1, NKX2-3, FOXP1, TGIF1, EGR2, GATA5, MSX1, HESX1, MEF2B, HEY2, GSX2, RELA, EN2, HNF1A, ETV1, NHLH1, GATA2, E2F6, FEV, SIX1, HMBOX1, FOXO3, HLF, SOX15, TGIF2, FOXO4, HOXC13, E2F4, SP8, DBP, MEF2C, POU3F2, HOXA2, GSX1, ZIC1, ALX3, DMRT3, BATF3, LHX6, POU3F4, CTCF, ETV2, RBPJ, TFEB, CEBPA, ONECUT1, ZIC4, MSC, STAT3, PROP1, NFIC, ZBTB7B, FOXC1, SPIB, MEIS1, TFAP2A, FOXB1, GLI2, BHLHE23, NEUROD2, FOXP2, TFAP2B, PBX2, GATA3, MYF6, SPI1, SCRT1, FLI1, TEAD4, KLF5, PAX7, IRF8, HOXC12, MAX, FOXH1, NFATC3, HEY1, FOSL1, MYBL1, STAT1, ETV4, ELF1, DUX4, ELK4, KLF16, ZNF263, RFX2, POU3F1, ZEB1, OLIG2, TBX15, MEF2A, MEIS2, SRY, POU6F2, TFE3, EMX2, GSC, ETV3, GLIS2, SNAI2, MYB, HNF1B, ID4, PBX1, PAX3, HES5, HOXA10, TEAD2, POU3F3, HOXA13, XBP1, ESRRB, NEUROD1, VDR, USF1, TFEC, ERF, FOXG1, NKX3-2, MAFG, CREB1, SIX2, FOXF2, HOXB3, GRHL2, SREBF1, SOX13, PLAG1, CUX2, LHX2, IRF4, MZF1, SP1, MEOX1, FOXC2, ZBED1, ZNF384, TEF, EN1, BHLHE40, MYC, HSF4, ONECUT3, ESX1, MIXL1, SP4, MITF, NFIL3, SP2, HES7, HOXB13, RUNX2, FOXP3, CDX2, GBX2, EHF, IRF2, CREB3, GCM2, TBX21, TCF7L2, NFIX, TEAD1, POU4F1, ZBTB7C, RFX5, KLF4, GCM1, MXI1, KLF9, EBF1, ATF4, MEOX2, IRF9, IRF1, VSX2, ISL2, ONECUT2, MLX, BACH2, E2F1, MYCN, TWIST1, REL, DLX6, TFCP2, SP3, RUNX3, GSC2, NRL, PBX3, MEF2D, ISX, HIF1A, HOXB2, PAX4, BHLHE22, FOXO6, SOX10, EMX1, NR1H4, PRDM1, FOXL1, YY1, PHOX2A, IRF5, HINFP, EVX1, PROX1, THAP1, CREB3L1, NR2F2, CDX1, ZBTB33, HIC2, PITX3, HSF2, FOXD2, GLIS1, MNT, RFX3, E2F7, NEUROG2, FOXK2

Column: bty351_supplementary_tables.xlsx-ST6_RBP_Found-Prot_Name
Genes (82): SRSF2, MATR3, ZNF638, U2AF2, PABPC5, HNRNPCL1, FXR2, PCBP1, HNRNPC, RBM42, RBM28, YBX1, SNRNP70, RBM3, RBFOX1, PUM2, HNRNPM, SRSF9, KHDRBS1, HNRNPL, ENOX1, PABPN1, PABPC1, ZCRB1, PTBP1, HNRNPA1, HNRNPU, IGF2BP3, KHDRBS2, CPEB4, DAZAP1, ANKHD1, RALY, PABPC4, FMR1, ESRP2, CPEB2, RBM46, HNRNPLL, A1CF, FUS, RBM38, YBX2, FXR1, RBM5, KHDRBS3, HNRNPH2, ZC3H10, CELF4, CNOT4, ZC3H14, PABPC3, MBNL1, HNRNPA2B1, G3BP2, PCBP2, RBMS3, HNRNPF, IGF2BP2, RBM4, RBM24, RBM45, SAMD4A, SNRPA, SRSF7, RBM41, TARDBP, PPRC1, SART3, SRSF10, SRSF1, MSI1, SFPQ, RBM6, TUT1, TIA1, CELF6, LIN28A, HNRNPH1, RBM8A, CELF5, HNRNPK
